Gene lists read by software from the paper's tables and supplementary files (Rummagene). Names were converted to human gene symbols, whatever the organism studied; row order is not kept.

Genes (11): ASAH1, BAG6, COL11A2, CTSG, F2, HLA-DOA, HLA-DOB, LTA, NOTCH4, RING1, TRIM27
Column: 41598_2023_Article_33149.nxml--Gene
Caption: recipients and their corresponding donors, were tested by both Sanger sequencing and MassARRAY. The **1**  Comparing the analysis data of MassARRAY and Sanger sequencingMatchedBMTPTRING1CTTTAGGGTRIM27CGHLA-DOBACCCHLA-DOABAG-6LTAHCP5MICDCOL11A2NOTCH4

Paper: PMC10090154
